Paper: PMC12350161
Gene lists read by software from the paper's tables and supplementary files (Rummagene). Names were converted to human gene symbols, whatever the organism studied; row order is not kept.

Column: 43587_2025_925_MOESM1_ESM.xlsx-ST1-Unnamed_3
Genes (69): ASB3 PRR30 MAPRE3 COP1 APOC4 LRGUK CNTN4 ZNF234 DCC BCAM PTPN11 BLTP3A CNTNAP2 SNRPC CADM1 DPYSL5 MAD1L1 CUX2 C17orf58 APOC1 CGREF1 CHST9 NAA25 AGBL5 ADCY2 ZNF224 ZNF112 ZNF229 TCF23 HDX ETV6 SMYD2 FOXP2 IGSF23 TOB1 TMEM214 NEK7 ZNF233 ARHGAP15 TOMM40 WFIKKN2 PKHD1 ZCCHC4 HECTD4 BPTF MDGA2 OSBP2 ACAD10 RPL6 RXFP1 NECTIN2 AAR2 APOC2 OPRD1 BRAP TRAFD1 APOE SH2B3 PVR ZNF225 ILRUN ZNF226 ATXN2 CLPTM1 NCAM1 ZNF284 CEACAM19 ZNF227 VIT

Column: 43587_2025_925_MOESM1_ESM.xlsx-ST2-Unnamed_3
Genes (39): DPY30 AGBL5 ANAPC4 ZFHX3 MAPRE3 DCC DIAPH3 HLA-B NCAM1 SCAI NEK6 MEMO1 COP1 BPTF ZBTB41 SLC9A2 F13B SLC30A6 CBFA2T2 ASPM SGCD SPON1 NLRC4 CACNA1C FOXP2 PSMB7 E2F1 LDB2 CGREF1 CHST9 RABEPK HK1 CFHR4 PPP6C SGCZ SPAST KCNT2 NEK7 CEP162

Column: 43587_2025_925_MOESM1_ESM.xlsx-ST3-Unnamed_1
Genes (27): MON1A HLA-DQB2 UBA7 HLA-DQB1 EFNA5 LRPPRC GMPPB CHP1 GNAI2 RTF1 RBM6 ANK3 TMOD2 HLA-DRB1 PIK3C3 HLA-DRB5 REEP4 MST1R HLA-DQA1 NLGN1 HLA-DQA2 TRAF3IP3 SYT14 TMOD3 RNF123 NUDT18 UTP25

Column: 43587_2025_925_MOESM1_ESM.xlsx-ST3-Unnamed_2
Genes (73): SELENOH SH2B1 RMC1 SBK1 ADCY3 EDEM3 DAG1 TRPS1 KCNK3 RABEP2 POLD3 CELF4 TCF4 CYB5B TMX2 WWP2 SPNS1 ZDHHC5 NUPR1 ZNF646 POU6F2 ATP2A1 PRSS8 TMEM18 SGF29 NRXN1 GFPT1 IL27 IHO1 DNAJC27 TUFM ADD1 TRAIP BSN TCTA USP4 DNAJC1 NOP14 RGS12 GPX1 CLP1 GRIA1 AFF3 BANK1 SKIDA1 NPC1 VKORC1 GRK4 PRSS36 KAT8 ELFN1 CLN3 CIMIP7 SERPING1 CD19 CTNND1 NFAT5 EIF3CL RIOK3 RPL10L FBXL19 CDHR4 MSANTD1 SLC39A8 APOBR STX4 ATXN2L KLHDC8B STX1B NFATC2IP EFR3B SULT1A1 BCKDK

Column: 43587_2025_925_MOESM1_ESM.xlsx-ST3-Unnamed_4
Genes (7): KPNA2 BPTF MLLT10 MDGA2 FTO MAD1L1 C17orf58

Column: 43587_2025_925_MOESM1_ESM.xlsx-ST8-Unnamed_12
Genes (56): TMEM214 IRF2BP2 INPP5B FOSB HDX TOMM40 PPP6C ALDH2 MAPRE3 MAP3K9 ZNF226 BLTP3A KPNA2 CGREF1 KHK ATXN2 KPNB1 MET PIDD1 METTL9 NPEPPS DCAF5 ZRANB2 DPYSL5 IGSF23 ZNF227 SCAI APOC4 PRR30 PKHD1 SH2B3 AGBL5 SPAST ZNF284 NECTIN2 CYS1 NEK7 MDGA2 MKRN1 ZNF229 C17orf58 ZNF230 ZNF225 COP1 MAPKAPK5 IGSF6 RABEPK ZNF234 ZNF155 APOC1 APOC2 ILRUN APOE KLF7 LRGUK SMYD2

Column: 43587_2025_925_MOESM1_ESM.xlsx-ST9-Unnamed_12
Genes (31): GPR101 ANAPC4 MLLT6 NHSL2 UROS RABEPK SPAST SLC30A6 POF1B TMEM182 LBH HLA-B CFHR4 CASZ1 SLC35C1 BCAS4 POM121L2 MAPRE3 NEK6 SCAI NECAB3 NLRC4 DPYSL5 CBFA2T2 C17orf58 COP1 CDK1 PPP6C ACTL10 ADARB1 ZBTB41

Column: 43587_2025_925_MOESM1_ESM.xlsx-ST11-Unnamed_10
Genes (20): TOMM40 ZCCHC4 ITGB3 PPP6C MET ACYP2 BLTP3A ILRUN KHK PHACTR4 ABHD1 ZNF234 INPP5B CHST9 CGREF1 APOC1 NAA38 TOB1 BPTF DCAF5

Column: 43587_2025_925_MOESM1_ESM.xlsx-ST12-Unnamed_10
Genes (19): FOXP2 MAPRE3 PSMB7 CHST9 ZCCHC4 COP1 TMEM182 SLC35C1 NLRC4 CGREF1 RABEPK PPP6C LDB2 UROS ADARB1 E2F1 NEK6 RASGRP1 POU5F1

Column: 43587_2025_925_MOESM1_ESM.xlsx-ST13-Supplementary_Table_13_pQTL_colocalization_results_integrating_UK_Biobank_proteomics_and_HFRS_GWAS
Genes (24): PVR ATXN2 MAPRE3 CNTN4 NEK7 KHK WFIKKN2 CNTNAP2 RABEPK NECTIN2 MET DCC BRAP VIT MAD1L1 ALDH2 APOC1 SH2B3 NCAM1 CGREF1 APOE BCAM CEACAM19 FOSB

Column: 43587_2025_925_MOESM1_ESM.xlsx-ST14-Supplementary_Table_14_pQTL_colocalization_results_integrating_UK_Biobank_proteomics_and_HFRS_GWAS_without_dementia
Genes (15): GPR101 CACNA1C CDK1 F13B DPY30 DCC NCAM1 NEK7 CFHR4 CGREF1 MAPRE3 UROS POF1B SPON1 RABEPK
